Gene lists read by software from the paper's tables and supplementary files (Rummagene). Names were converted to human gene symbols, whatever the organism studied; row order is not kept.

Genes (66): ABCE1 ADAMTS16 AMY1C ARFGAP2 ARRDC3 ARX ATP10B ATP5MC3 BNC2 C11orf87 CADM1 CDCA7L CDH6 CNTN4 CSTPP1 CYLD DACH1 DACH2 DEFB112 DNAH11 EFNA5 ETNK1 FER FTO HHIP ID2 INSC IRX1 IRX3 IRX5 KLF12 KLHL1 KLHL4 LRMDA LY86 MAF MAGEB18 MAT2B MDFIC MEF2C MEIS2 NR2F1 NXPH1 POU3F1 PSIP1 PTTG1 RBFOX1 RNF144A RRAGC RREB1 SALL1 SLC4A3 SOX1 SOX5 SOX6 TBC1D4 TENM3 TEX29 TFAP2D TFEC TPH2 TRHDE VRK1 WWOX ZC3H12C ZNF503
Column: supp_gr.275989.121_Supplemental_Table_S10.xlsx-B_Assoc_Genes-Gene
Caption: Supplemental Material

Paper: PMC8559704
